Paper: PMC4170733
Gene lists read by software from the paper's tables and supplementary files (Rummagene). Names were converted to human gene symbols, whatever the organism studied; row order is not kept.

Column: v1.xml-Table_IV-Gene
Genes (10): DSG3, GPER1, ITGAX, KLHL41, LAMA1, PANK1, PCBP3, SALL3, SCEL, SMC4
